Paper: PMC12817941
Gene lists read by software from the paper's tables and supplementary files (Rummagene). Names were converted to human gene symbols, whatever the organism studied; row order is not kept.

Column: jvi.01380-25.nxml-TABLE_1-Protein_ID
Genes (19): CPSF1, LRPPRC, CPSF7, PUF60, CELF1, SF1, HNRNPM, PCBP2, ELAVL1, SYMPK, FUBP1, CSTF3, CSTF2, KHSRP, CPSF2, TARDBP, FUBP3, SCAF11, CSTF1

Column: jvi.01380-25.nxml-TABLE_2-Protein_ID
Genes (19): IARS1, KARS1, SART3, SF3B3, LARS1, HNRNPK, QARS1, IFIT3, PUF60, MARS1, DARS1, AIMP1, EPRS1, PCBP2, IFIT1, U2AF2, LRPPRC, RARS1, FUBP1

Column: jvi.01380-25.nxml-TABLE_3-Gene
Genes (10): IFIT1, TRIM38, IFIT2, ERAP2, CASP1, OAS1, TAP2, UBE2L6, GBP1, APOL2

Column: jvi.01380-25-s0002.xlsx-Table_S2-Unnamed_1
Genes (552): DGKE, CASP1, TIPIN, ANKRD1, NCK2, WASF1, GNPTG, DKK3, NATD1, SNRPD3, ELMO2, KHDC4, RTTN, LCMT1, PSORS1C1, TMEM185A, PAFAH1B2, IFITM1, ENOSF1, COX14, CRYBG1, CKMT2, ABCC8, ERCC8, ZFP92, DTNBP1, SLX9, CDYL, ALDH2, PABPC4, ZNF606, MALL, EPCAM, TAPBPL, ADAT2, SLC19A3, KHK, ZNF460, TRIM31, CPNE7, RTL8B, INPP5B, SH2D3A, TFAP2A, SRCAP, TMEM106A, LNPK, TAF4B, FIG4, MANBA, ALG9, TUBG2, CLDN15, KLHL29, CMTM8, PPM1M, COL6A2, DDC, TMEM81, MSRB2, IER5L, PLPP5, TTC21A, TCF7L2, RTKN2, LPIN1, PSME1, YBX3, NBPF15, TRIM22, PLD6, GNAI2, SLC18A2, LAMTOR2, RPS6KL1, RHBDL2, SPC24, LBHD1, TUBA8, ZNF285, TINCR, MPV17, PPP2R5C, NCOA6, IRF7, OGFRL1, IMMP1L, TMEM158, C1orf116, MTG1, FAM8A1, NINL, FAXDC2, KBTBD11, PQBP1, HES1, SRP14, DLL3, AKTIP, SLC35E2B, ZRSR2, MTPN, RILPL1, INTS9, CP, RASSF5, ZNF354C, ZNF559, CLTRN, KIZ, PAK1, HOOK1, CDH23, CD163L1, CNKSR3, CTTNBP2NL, CACNB1, BANK1, USP2, SPPL2B, DHRS11, PCDHB6, TRIM38, UBE2L6, FKBP5, SHFL, ZNF557, SALL4, UFD1, DMAP1, WEE1, UMAD1, PFN1, SIMC1, BUD13, CREBRF, ST3GAL2, TET2, FAT4, TEX9, ZNF180, PSEN2, ZBTB22, BACH1, VGF, UBE2G2, DDRGK1, SYT15, SLC30A4, RAD51AP1, PPP2R5E, DUSP16, TIMP4, PPP1R11, HTR1D, RFX7, FLVCR2, KCNN1, SPTLC1, HOXD10, PFKFB4, POFUT2, FBXO33, BTNL9, WBP1L, NRGN, MRPS18C, PTP4A3, GXYLT2, ZNF416, GPR108, ANKRD9, ZNF692, SLC8A1, NKD1, ATP8B1, EME1, INSIG2, FBXO4, LRRC3, EARS2, ARMH3, OAT, QTRT1, RAD23A, UBE2Q1, STS, CCDC121, RANBP17, CYB5R5, AGBL3, KRI1, KLHL24, FGD1, MRPL35, ZNF425, CCDC150, CHD4, DEXI, RSKR, ZNF548, ING5, FAM78A, LENG9, PSG4, SLC38A7, ZNF181, CASP8, MYL6B, PPP1R21, PPP3R1, ZNF558, PRXL2A, SMG9, PEX12, CYP27C1, VPS33A, CGNL1, PLA1A, ADGRG2, WDR17, ESYT3, NR1D1, IFIT2, ZNF761, ZNF608, KCTD19, CD226, RNF157, TM4SF20, RAD17, BOC, KLF12, COL21A1, AARSD1, SKA1, PPCS, ZSCAN26, EYA2, STK24, TIPARP, SIRT7, GNG2, MTARC1, SOCS5, IGSF11, SREK1IP1, CHMP7, ZSWIM5, MICOS10, ULK3, FAM76B, FUCA1, SDR42E1, CSNK1E, APOL2, NIFK, EPHA10, ZFP36L1, NDUFA3, PLCD4, KLHL3, TRMT10B, DBF4B, FOXL2NB, CCP110, JAZF1, AKR1E2, SURF2, SPARC, RNF43, VASH1, SYNRG, TTC9, MED6, ANKRD42, TACR1, USP46, FBRSL1, NIPSNAP3B, CAMKMT, TCF7L1, SNX30, PPL, OTULINL, ZNF595, CXCL2, ACSL4, OSBPL2, PRRG1, CNPPD1, DR1, HPS6, SH3TC1, IL17RC, ERAP2, ZBTB17, DNAJA3, SLC1A1, GLCCI1, DZIP1, RNF185, AIP, AZI2, MSS51, RGPD8, PAM, FSIP1, MYORG, SPRED3, VCPKMT, RAC3, CFAP157, ECHDC2, CCDC125, KCNH1, TEKTIP1, ARHGAP22, ZNF584, DCTN3, MTERF1, CFAP298, AKR1C4, ZNF211, SNX10, DCLRE1C, SMIM20, ATP11C, LATS1, STAC, ANKRD13A, PCDHA5, SLC27A3, FUT2, ABHD5, PLCB3, DUSP18, ZNF671, EMB, WWOX, FCHSD2, TBCC, E2F7, TDG, PIF1, CIBAR1, ZNF329, FTH1, ZNF333, IFRD2, POLL, PCDHGB1, TRAF6, STING1, PSMB9, CWF19L1, WT1, SFXN5, GTPBP2, NEURL4, VPS9D1, STAT5B, PARP12, APOD, OXSM, QRICH2, BABAM2, HIVEP1, GTF2IRD2B, RASSF10, LRRC37B, PIM3, GPSM2, LINGO1, ZBED6, DEPDC5, UAP1L1, DYNC2H1, APBB3, MRPL11, WBP4, SECISBP2, ADGRA3, C1orf50, FCGRT, GADD45A, SPICE1, ELMO1, PGLS, MYH11, EED, RNASET2, MEX3C, AP4M1, LRRIQ3, EGLN3, TBL1XR1, DGCR8, RBM27, NR2C1, EVC2, SPOCK1, DCAF4, CEP152, IFIT1, GLI4, TNFSF12, IFT70A, TNFRSF11A, STRADA, RIPK2, METTL5, AKAP11, HPD, FUOM, USP10, PRKCG, TTC6, KIF5C, TAF8, PRELID2, IRAK2, N4BP1, TYK2, AXIN2, GRHL1, CACNG8, RPL36A, JADE1, TIMM8A, NPHP1, L1CAM, ZXDB, DOCK8, TUBA3D, USP51, CALCOCO2, GVQW3, DIPK1A, CTH, ZBTB46, SGPP2, ZNF562, NOA1, MX1, GLYCTK, ALPK2, OAS1, FBXO10, ARL2, PDHA1, PIGK, PKP2, MINAR1, EPS8L1, BECN1, PITPNA, RNASEL, AFF1, PNPLA2, AGO3, PELO, DVL2, CHAF1A, TMEM62, AK1, KAT7, TSLIG1, TAP2, KCNMB3, SNRK, STC2, ATXN7, PAPLN, TRIM66, EFCAB11, PARP16, CDC37L1, QSER1, FOXQ1, PRCC, MAZ, L3MBTL3, METTL25, BORCS5, UPRT, CCDC78, KIAA0319L, SDF2, COQ9, SATB2, DHX40, PSMA2, SS18L2, FEN1, MED31, PCDHB5, TXNDC16, CAVIN4, ARFGAP2, DRC3, IL23A, PLAU, APOH, CLMN, SLC51B, SPEG, CYTH2, EAPP, HHIPL2, GBP1, ERP29, AFG2B, HEATR5B, CDK10, ARID3B, FAM241B, TMEM80, LYPLA2, EPHA5, MVK, ASPSCR1, TPRG1L, CHAC2, MUC12, RMC1, ZBTB21, DOC2A, WDR76, RCCD1, NRBP2, PROSER2, ANO7, POGLUT3, ABCF2, SLC24A1, NXN, GDAP2, C21orf91, LGALS9, ZNF141, NSUN5, KLHDC8B, TMEM53, YPEL4, DCAF17, GLTP, CCNB2, SPDEF, RECQL4, DCXR, NBPF10
